Paper: PMC4278314
Source: Rummagene, which extracts columns of genes from supplementary tables. Genes are given as human symbols even where the study used another organism, and not in the table's order.

Column: oncoscience-01-0486.nxml--Alzheimer_s_Disease_Gene
Caption: <65 years of age and late-onset AD (LOAD; >65 years old). EOAD accounts for >**1**  Alzheimer's Disease mutations and NEDD9, PTK2B and CASS4 SNPsPSEN1PSEN2APPAPOEPTK2BCASS4NEDD9
Genes (7): PSEN1 PTK2B NEDD9 CASS4 APP APOE PSEN2
